Source: Rummagene, which extracts columns of genes from supplementary tables. Genes are given as human symbols even where the study used another organism, and not in the table's order.

Genes (23): APC, ARAF, ARID1A, ATM, CCND1, CCND2, EGFR, ERBB2, FGFR2, GNAS, HNF1A, JAK2, KRAS, MET, MYC, NF1, PDGFRA, PIK3CA, RAF1, RIT1, SMAD4, TERT, TP53
Column: v1.xml-Table_2-Gene

Genes (5): CHEK2, PIK3R1, RBM10, SMAD2, TGFBR2
Column: v1.xml-Table_3-Tissue_DNA_Alterations1

Paper: PMC6044413
